Paper: PMC8764283
Gene lists read by software from the paper's tables and supplementary files (Rummagene). Names were converted to human gene symbols, whatever the organism studied; row order is not kept.

Column: fphys-12-791588.nxml--Gene
Caption: 1,011 proteins, 123 IDs of 123 unique proteins were differentially expressed (p < 0.05; **Table 2**)  Top 20 up- and downregulated proteins by MIH compared to normoxia exposure in overweight and obese individualsSLC2A1TMOD1H2AXRAB27BCA3AQP1CAPN1SLC4A1PCMT1FLNAARPC5TPM1CORO1AZYXPRPSAP2LCN2CCT5NDUFAB1SRILAMP2GeneALDH2ABHD5VAT1PYGLAKAP12UGP2H1-2EPHX1NQO2PARVAGPD1CRYABRRASHADHPLIN1SORBS1NID2SOD3PGM1HINT2
Genes (40): ABHD5, AKAP12, ALDH2, AQP1, ARPC5, CA3, CAPN1, CCT5, CORO1A, CRYAB, EPHX1, FLNA, GPD1, H1-2, H2AX, HADH, HINT2, LAMP2, LCN2, NDUFAB1, NID2, NQO2, PARVA, PCMT1, PGM1, PLIN1, PRPSAP2, PYGL, RAB27B, RRAS, SLC2A1, SLC4A1, SOD3, SORBS1, SRI, TMOD1, TPM1, UGP2, VAT1, ZYX
